Paper: PMC12246254
Gene lists read by software from the paper's tables and supplementary files (Rummagene). Names were converted to human gene symbols, whatever the organism studied; row order is not kept.

Column: 44276_2025_159_MOESM1_ESM.docx-0-Marker
Genes (6): FAP ITGB1 PDPN PECAM1 PTPRC THY1
